Gene lists read by software from the paper's tables and supplementary files (Rummagene). Names were converted to human gene symbols, whatever the organism studied; row order is not kept.

Genes (12): CCL2 CCL27 CCL5 CXCL10 CXCL9 HGF IL10 IL1RN IL2 IL7 IL9 VEGFA
Column: MI2013-434010.nxml--Cytokine
Caption: amongst the groups. The production of these molecules seems to be constant throughout development (**Table 3**)  Cytokines and chemokines showing an unchanged production amongst groupsIL-1raIL-2IL-7IL-8IL-9IL-10IL-12(p70)Basic FGFG-CSFGM-CSFIP-10MCP-1MIP-1αRANTESVEGFIL-16CTACKHGFM-CSFMIG

Paper: PMC3606775
